Gene lists read by software from the paper's tables and supplementary files (Rummagene). Names were converted to human gene symbols, whatever the organism studied; row order is not kept.

Genes (1795): GLB1L, GNG11, PSMB6, ST3GAL1, WWTR1, GYG1, GALK1, HDLBP, CEPT1, AFMID, PRKD1, MBOAT1, ATIC, MED16, TRIB3, SGSH, CYC1, CD320, CHST1, GSTZ1, PDK1, FMOD, GPX4, PIK3CB, SGMS1, APOA4, TNFRSF21, LTC4S, SDC3, GPD1, PHKG1, PARP14, NMNAT1, ALDOC, B4GALT5, CD36, TECR, PCYT1A, SLC44A1, PNPLA4, NUP35, SYNJ1, LYVE1, SELENOI, B3GNT3, PCCB, IDS, SH3KBP1, ENOPH1, LUM, SMS, RPS26, HS3ST5, RUFY1, GNG3, COX7B, ENTPD1, SLC25A5, CAT, FAAH, RPL35A, CHKA, PITPNM1, KDSR, SLC25A13, HMMR, HMGCLL1, HPSE2, ACSBG2, OMD, PGM2, FAU, MOCOS, AKAP5, GALC, ACER2, GBA2, GDPD3, AMN, SEH1L, NMNAT2, HACD1, PPAT, EP300, BDH1, PLIN2, HYAL1, TCN1, DSEL, ARSJ, SDHC, B4GALT7, UCK2, PLA2G4D, SUCLA2, PFKL, PIKFYVE, MRI1, FBP1, PYCR1, DPEP1, ABCC8, RBP2, KYAT3, IDI1, ENPP1, GLB1, STS, PSMB8, OLAH, OSBP, GK, CSPG5, CHST5, ANGPTL3, COX6A1, SLC25A32, ARF1, ADRA2A, RPL26, ATP5PB, CYP2J2, RPS16, RPLP0, SLC5A5, FLAD1, PYGB, RPL9, PPP1CC, MED17, GM2A, HGD, OCA2, HSD17B1, ELOVL3, AK1, CSAD, GCKR, HIBCH, DCXR, NFYB, PRSS1, LHB, GCLM, HDC, GNA14, CLTA, TYR, ACSL6, ABCB4, ACSL5, DPEP3, SMARCD3, PLEKHA1, DAO, NR1D1, COQ10A, CYP11A1, ANGPTL4, LBR, GSR, AK7, NUDT18, NDUFA5, ACBD6, GLS, ETFDH, CACNB2, RPL13A, PRKAR2B, TIAM2, CRYL1, INSIG2, ALOX12B, PFKM, AMY2B, ELOVL6, MVD, SLC19A3, NR1H2, NCOA6, BCKDK, MED27, NUBPL, PTGS1, AGXT2, MED13, ACAT2, MTR, GLA, B3GNT4, NAPRT, OTC, APOM, PLBD1, AKR1D1, SLC23A1, AGPAT3, PLA2G1B, ACOT2, PDHB, MAN2B1, CHPT1, SGPP2, GLUL, MAPDA, HSD17B7, AMY2A, ASS1, BCHE, PRKAR1A, LCLAT1, CKM, PSMB1, GLCE, MED4, PLEKHA4, COQ9, ACOT8, MTHFR, PDK2, SEC24C, CARNS1, AMPD3, ATP5F1E, PDSS2, CPT2, UPB1, LCAT, GNA15, PSMD6, PNLIPRP1, GNG10, ENTPD6, SAR1B, MTMR7, CAD, ALOX15, CTSA, PAOX, LIPE, PSMD11, PIK3C3, CYP2C19, SLC5A6, ALB, PEMT, PRPS2, NCOA2, MGLL, ABCC1, FBP2, OGN, ACAA1, LSS, TKT, CHPF, ASMT, RPS2, RPS15, TEAD2, FOLH1, RPL26L1, SURF1, DDHD1, PYCR2, STK11, SLC35B2, DGAT1, GPI, VLDLR, PIP5K1B, AHRR, SULT2A1, PYGM, NDUFS6, SP1, AWAT1, GNMT, BCO2, GNPDA1, SEC24A, BCAT2, NDUFS2, AMT, GALT, SDHA, ATP5F1D, TM7SF2, IDH2, NDUFV2, ODC1, HSD17B3, LIPC, SLC37A4, TEAD4, GPCPD1, ACOT9, RPL37A, PIK3CD, ATP5MF, TXNRD1, PLAAT5, CTRB1, SORD, CACNA1C, CYP51A1, SLC16A3, RPL22L1, PSMB4, SLCO1A2, UQCR10, INSIG1, GALE, PSMD1, INPP4A, HS6ST3, SERINC2, ASAH1, NUP155, GNB3, PRKAR1B, AP2A2, PIP4K2A, BSG, CYP7B1, GPIHBP1, PNPLA6, APOC2, SEC23A, ASPA, FABP12, SDC1, SLC5A8, RPS27A, FABP3, TAT, UQCRC2, PPP2CB, MTHFD1, AMPD2, IQGAP1, FAM120B, SLC25A4, GPT, HNMT, GLS2, SLC25A16, ATP5MC3, CACNB3, FDX1, ACOT13, SAT1, UQCRFS1, MTMR6, PLD1, DDC, FADS2, PLA2G6, ACOX2, PCK2, RPL34, THEM5, ACSS3, PCSK9, TMEM126B, CDIPT, UBB, HS2ST1, ADO, LRP8, ITPR3, MCAT, PSMD3, RPL28, STARD3, ACSF3, CREB3L3, LIPM, CHST13, MBOAT2, SUOX, ZDHHC8, ACO2, ABHD5, GNGT1, COQ6, NDUFB4, NCEH1, SLC27A5, ENO1, SLC45A3, THTPA, NDUFV1, RPLP1, MED14, MTMR2, BDH2, POMP, MTHFS, PCK1, NEU2, RAN, AUH, ATP5F1C, CYP4F11, RPS27, AGT, NUDT16, NDUFA1, PIK3C2B, B4GALT3, RDH11, GLYCTK, STARD5, NAMPT, NDUFB7, DGAT2, PPP1R3C, GNAQ, SLC2A5, GLDC, SPTLC2, LDHA, ACADL, PSMD9, PGS1, NDUFB2, PLEKHA8, RAB5A, PGAM1, PSMB5, ENPP2, RPL29, NFS1, NDST1, ALPI, SCP2, PRELP, G6PD, UQCRQ, PPP2R1A, HLCS, RPS29, PPCDC, COX19, GPC5, TPTE, CYP19A1, CS, INS, ESYT1, RPL8, ACBD7, APOE, MBTPS1, MED22, RPL7A, ALDOB, ESYT2, ENTPD5, PPARG, PNMT, KCNS3, RPL37, ABCC5, RANBP2, SERINC1, NT5M, UQCRH, NRF1, GNPDA2, PSMD8, BCO1, TYMP, GPD2, PON3, LDHB, G6PC3, ITPR2, UGCG, PSMA7, RGL1, HSD17B10, AP2M1, POM121, RPS28, NT5E, NUP62, OSBPL2, PIP5K1C, ACOT7, TBL1X, SMOX, CBS, DPYD, CHST12, G6PC2, NDUFS8, MMUT, TK1, EXT2, ADCY1, RPS10, NCOA3, CHKB, SLC7A5, AIMP1, BMX, FAR1, NME2, PCTP, AKR1C4, RPLP2, AMPD1, AOX1, VCAN, DHCR7, PIP4K2C, DECR1, CYCS, PSME3, TREH, PRODH, NNT, MARCKS, PIK3R6, ACAD9, THRAP3, NUDT13, ST3GAL2, NEU1, NUP160, STAB2, CES3, LRP2, DUOX1, THEM4, RPS4Y2, GNG4, DCTPP1, RPS6, PON2, LRPPRC, UQCR11, TBL1XR1, FAAH2, ARSF, PLA2G4A, HS3ST3B1, ACER1, MED13L, B3GNT2, IDO2, NUP133, MYLIP, PIP5K1A, RAB4A, PSMC5, GDPD5, FH, RPL5, GPC2, MBOAT7, PLA1A, BCKDHA, APOC4, PANK2, HEXA, CLPS, CIDEC, PLAAT2, KCNC2, PSPH, AKR1C2, LPGAT1, IMPDH1, FURIN, EPRS1, LDLRAP1, AKR1B1, NADK, PIK3R4, RBP4, SLC5A10, HADH, ANKRD1, ELOVL1, RPL39, PECR, AK2, HACD4, CYP8B1, CDA, COX6B1, GPHN, GAPDHS, CYB5R3, MLX, TBXAS1, GBA1, CPT1A, IDI2, UBC, NUDT19, NUP88, PHKG2, ADPGK, ETNK1, FAR2, NCAN, SEC24B, AAAS, UGP2, HGSNAT, CYP39A1, ITPA, PRKACA, RPL35, NDUFS3, PDHX, RPL18A, PLCB1, ORMDL2, HAS1, PLEKHA5, PPCS, RPS12, RPS4X, PSMF1, MED18, VNN2, PFKFB1, ACACA, DUOX2, PI4KA, ADCY4, NUP205, PLA2G4C, NDUFB9, ADIPOQ, HDAC3, AKR1B10, QDPR, GCK, APRT, SUCLG2, STARD4, MED15, RAE1, LALBA, PLA2G5, OSBPL10, PLIN3, SPTLC3, CYP24A1, PLA2G10, PPP1CA, SPTLC1, AGMAT, AP2A1, HADHA, PLA2G2F, IDH3G, L2HGDH, LPIN3, NSDHL, PPARA, HSD17B4, THRSP, NT5C1B, EBP, IDH1, ESRRA, PIK3R2, MED11, ETHE1, MTF1, GRHPR, PSMB9, HAGH, SLC2A4, ADCY7, CHST15, RPS3A, UCP1, SLC16A8, PISD, STARD3NL, NQO1, APIP, UPP2, TACO1, GLTP, DGAT2L6, RPL10, SERINC3, NAXD, ADCY6, HSD3B7, CYP2C9, NFYA, ADCY5, TPK1, HK3, CPNE7, GCDH, AGRN, ELOVL2, GNA11, FDPS, VAPB, PHYH, UBA52, NAGLU, SLC44A3, RPS20, APOC1, UQCRC1, SMPD4, CSNK2A2, CHST9, PTGDS, SNAP25, STXBP1, NUDT5, SCAP, MTHFD1L, RPL11, NUP98, ITPR1, ACAT1, PLD6, RPS15A, SLC45A2, XYLB, ENO3, PKLR, B4GALT1, VKORC1, ACAD8, PRKACB, FADS1, TST, RRM2B, PGLS, MED9, SLC3A2, PTGR2, ADIPOR2, MTM1, ST3GAL4, NUDT9, MOGAT1, PDSS1, NUP85, SUMF1, COX18, PLCB2, PLA2G4F, CUBN, ACADSB, CAV1, LRP10, SRM, RPS17, MED26, GPT2, KYNU, LIPA, ADA, CACNA2D2, PNPLA3, RPS19, ATP5MC2, CHST7, SLC5A3, AACS, RPL39L, MED6, GNAI1, SQLE, NDST4, ALAS1, PLD2, GYG2, ACBD5, NDUFAF4, NUP188, TDO2, SCD5, PLTP, RPL18, MTMR1, PNPLA7, ARNT, NDUFA3, ACSM3, PC, CPNE1, CYP27B1, MMAB, MED23, GCSH, PFKP, CSGALNACT2, ARSI, DLD, PPT1, POMC, PLAAT1, PPP2CA, RPL14, HK1, PLB1, PSMA4, COX6C, PLA2G12A, RPS7, ACLY, PAPSS2, PFKFB4, SCO1, PTGR1, GRHL1, LMF1, NT5C, NDUFB10, GLP1R, DHODH, ELOVL4, B4GALT4, CNDP2, SLC25A21, ABCC3, MOCS2, ACBD4, COX16, NUP214, RARS1, PARP10, MED29, GSTO1, MED28, SERINC4, BCAN, DIO3, ACOXL, GPC1, SLC9A1, GALNS, SLCO1B3, CD38, PCSK6, CLTC, GADL1, LIPJ, HPGD, CYP4F3, SLC35D2, NEU3, PCSK5, SLC25A11, RPL22, IDO1, SLC2A2, ARSH, PSMB2, VAMP2, PPM1K, PYGL, ADIPOR1, HEXB, PTGIS, GMPR2, PSMC3, PTEN, ACP5, SRD5A1, TPH1, RPL10A, GMPR, PDK4, DLAT, UPP1, AGK, CHAT, APOA5, ABCB11, NADSYN1, NDST3, CYP2R1, NDUFC2, FITM1, FABP5, SLC25A17, PI4K2B, GLUD1, UQCRB, SLC25A2, TYRP1, HMGCS1, ACAD10, NMNAT3, PGD, UCP3, ELOVL5, RAPGEF4, HYAL2, SYT5, ASAH2, PSMA3, PTDSS1, RXRA, XYLT1, PHKA1, FABP9, ST3GAL3, CSNK1G2, CHST11, LPL, ENO2, PLAAT3, LPCAT2, GPX2, SGPL1, PSMA5, AGPAT4, NUDT15, ARV1, RBP1, RPL7, AHCYL1, FDFT1, NUP210, PGAM2, PNP, ALOX15B, CYP1A1, ETFA, ALOX5, XDH, INPP5K, NHLRC1, GCAT, CHSY3, ACOT6, ACOX1, CTPS2, TTR, IL4I1, ACER3, ACOT4, CPS1, TK2, OAZ2, A2M, DEGS2, SLC25A19, MED30, INPP4B, GCGR, AANAT, PI4K2A, GSTO2, HS6ST1, ALDH3B1, VAPA, IDH3A, CPNE3, SERINC5, SLC44A2, CRLS1, GDPD1, RELN, NDUFA12, TIPE3, LIAS, GK2, NUDT1, HSD17B14, HSPG2, SDHD, OSBPL9, ATP5ME, FPGS, CLOCK, KARS1, SMPD3, FIG4, ACAN, HS3ST6, MAN2B2, ASRGL1, PRKACG, NCOR2, DUT, PFKFB2, SLC10A2, GART, CMPK1, PLA2G4E, TEAD3, CHD9, FABP7, HAL, MTHFD2, NEU4, KCNJ11, ENTPD8, BTD, PITPNB, EHHADH, PSMD7, PNPO, NDUFA6, PPARGC1A, SLC25A6, HS6ST2, LIPH, B3GAT3, ATP5MG, NCOA1, LIPG, NDUFA8, STARD10, OAZ1, CRAT, PFAS, SLC5A4, GNB4, KMO, HS3ST3A1, SDC2, PDK3, PAICS, ADCY8, GPAT4, PTGS2, HSD3B2, RPL17, RPL13, HAS2, SLC27A1, CKB, NMRAL1, DCK, MBTPS2, SLC19A1, NAXE, PTPMT1, MOCS1, OXCT1, CYP21A2, AKR1A1, PAH, IMPDH2, RPS5, COQ3, PNPLA5, CDK8, PPP1CB, NUP54, MED8, BAAT, PSMD14, RPS27L, LRP12, ENTPD3, SLC25A12, GMPS, AIMP2, SLC5A1, ECHS1, LPIN2, SDHB, RPL23A, CHSY1, COX5A, ABHD4, CYP46A1, NAALAD2, AKR1B15, NDUFA11, GNB5, GNG2, KPNB1, IVD, AASS, PDZD11, RPS23, ENPP3, B4GALNT1, PTDSS2, MID1IP1, ACADM, CYP11B2, GNG7, EPHX2, SLC25A15, CCN2, PLD4, PSMC1, GNB2, MAT1A, CYP11B1, RRM2, PIK3C2A, KCNB1, PITPNM2, MTMR3, PIK3R5, GC, PARP4, SLC22A13, RPL3, PSMD5, B4GALT2, NDUFS7, DCTD, CERT1, BPGM, ATP5F1A, SDC4, PSMB11, GDA, FYN, DCT, SCO2, OSBPL6, SCLY, BMP1, PLEKHA2, ARSA, PEX11A, AGPS, TMLHE, SREBF2, PSMD10, LRAT, PCCA, CYP4F22, SHMT1, PCYT2, ALDH7A1, MLXIPL, PRKD2, CDO1, ADK, HAO1, PDPR, TSHB, LSR, LCT, ASPG, RPL3L, NCOR1, TPI1, RPL23, TRAP1, LIPK, SGPP1, HPGDS, PNLIP, ALOX5AP, PIK3R1, GCLC, NUP107, DBT, ENPP7, MED20, GUSB, ALDH4A1, MMADHC, RFT1, ACSL1, ME1, TYMS, PRKCA, MED7, DLST, SLC25A14, ABCD1, HMGCR, TALDO1, CYP27A1, PCYT1B, OSBPL8, NDUFA7, B3GALT6, HPRT1, NDUFAB1, RPL36A, COX7A2L, NDUFB8, RPL4, PPP2R1B, PRKAG2, GUK1, RPS4Y1, CSNK2A1, SGMS2, DARS1, TIPE2, LDHAL6B, CKMT1A, NDST2, LIPF, PSME4, RPS24, ADCY3, SLC25A10, NDUFC1, ALDH9A1, DDI2, LRP1, NPAS2, KERA, TPO, NPC1L1, PRPS1, AP2B1, DHTKD1, GGT5, CPT1B, PTPN13, DBH, GAPDH, AZIN1, CARM1, PSMD12, HIBADH, PYCR3, ASNS, PDP1, ST3GAL6, MED24, RPL12, PSME2, B3GAT2, PSMD4, AMACR, PLA2G2E, IDH3B, ALDOA, B3GALNT1, HMGCL, SLC35B3, ACAA2, HAO2, PRPS1L1, FOLR2, TECRL, MTHFD2L, LDHAL6A, MDH2, DMAC2L, CALM1, ABCA1, CROT, ALDH18A1, SEPSECS, AK5, HK2, SLC6A11, SPHK1, ACMSD, NDUFB5, PLEKHA6, OSBPL5, MOCS3, HSD17B12, NFYC, NPC2, ABCG5, CARNMT1, FAH, KCNG2, HSD11B1, SOAT2, PRSS3, CHPF2, TEAD1, RPL10L, CACNA1E, NDUFA13, PPARD, ADRA2C, GPD1L, COXFA4, HSD3B1, ADSS1, RPS8, CDK19, AWAT2, PDP2, GPAM, CHST6, AP2S1, ACSF2, FFAR1, NDUFV3, UCK1, MED12, LMBRD1, RPL24, INPP5J, GATM, ALDH3B2, ACSM6, PSME1, CHST2, CERK, SLC6A7, PSMB10, INPPL1, SLC6A8, APOA2, NNMT, TIPE1, SCARB1, NDUFAF3, PGM1, OCRL, CBR1, SLC27A3, ALDH6A1, OSBPL1A, PNPLA2, ASL, INPP5E, MTMR14, OAT, SIN3A, PSMD13, PANK4, SLC25A27, SLC16A1, PIP4P1, RPL31, DEGS1, RAPGEF3, CYP4A22, TNFAIP8, ABCD4, MED31, CPTP, SOAT1, RRM1, NME4, ADI1, SLC25A1, PI4KB, OAZ3, RPIA, PHKA2, PHGDH, RPS21, GLIPR1, CSGALNACT1, MFSD2A, CD44, PTGES2, SLC19A2, ACOT12, SLC44A4, PARP16, DDX31, CYP4F2, AGXT, AGL, GNAI2, CYP17A1, ABCG1, ELOVL7, PHOSPHO1, HSD17B2, PIPOX, MMAA, AMY1A, VKORC1L1, AGPAT2, VNN1, LIPT2, CDS1, CREBBP, CDS2, ATP5PO, SECISBP2, ADHFE1, ENTPD4, PCBD1, TMEM86B, RPS18, PSMC4, STARD6, MED10, DDO, PDXK, BST1, PANK3, B3GNT7, AMD1, RPE, PLEKHA3, CHDH, DPYS, DSE, PITPNM3, MVK, PARP6, HPSE, ATP5MC1, SMPD1, PTGES, PNLIPRP3, CYP7A1, UROC1, PRKD3, ADSS2, RPS25, DDHD2, LGMN, HS3ST4, NT5C2, PLA2G2D, PRKAA2, BGN, TPH2, SLC46A1, GOT1, NUP58, PGK1, HACD3, YAP1, MAPKAPK2, LPCAT3, NUP93, SMPD2, RPS3, COX7C, NDUFS4, TH, NUP42, NUP43, GGPS1, ARF3, B4GALT6, SLC5A9, GNPAT, MED19, CRYM, RPSA, GNG12, PLA2G2A, COX8A, SLC6A12, PIK3C2G, IARS1, ARSK, PSMC6, PPARGC1B, FABP1, PRKAR2A, PRKAB2, ENTPD7, PLD3, MTTP, AMDHD1, CYP4B1, APOA1, PHKB, STX1A, RPL15, MOGAT2, NPC1, ACP6, SI, DERA, BHMT, BMAL1, ABHD3, LPCAT1, GNG5, AHCY, DAB1, PON1, GNG8, RPL38, ARL2, RPL36, MCCC1, SLC25A20, ARSG, AASDHPPT, COQ2, NME1, RPL36AL, AHR, ACADVL, RPL27A, HSD17B8, ARSD, GDE1, LPCAT4, HS3ST1, RAB14, DHFR, ACHE, PLA2G3, CYP1B1, ALDH1L2, DIO2, CHST3, ETFB, HACD2, SLC10A1, G6PC1, CHIT1, EXT1, ARSL, PFKFB3, AGPAT5, CYP4A11, SLC23A2, P4HB, VAC14, CETP, NDUFB6, NDUFAF2, FGF21, MED1, COX11, SLC2A3, PGK2, GPC6, FABP4, HSD11B2, MTMR4, PANK1, GBE1, GLO1, HADHB, POM121C, PSMA6, FABP6, NR1H3, NDUFS1, RFK, LMF2, LHPP, SPHK2, CYP2C8, HS3ST2, CACNA1A, COQ10B, ALDH1L1, CBR4, LPA, MCEE, AADAT, ORMDL1, SLC2A14, ACAD11, AGPAT1, STAR, GPC3, GPC4, NUP153, COASY, PSMA1, CYP2U1, DIO1, MED21, DHCR24, COX5B, TPTE2, IYD, GPX1, BHMT2, ARL2BP, B3GAT1, PIP4K2B, PARP8, PSMA2, GNAS, SUCLG1, PLIN1, NDUFA9, PMVK, PSMA8, CEMIP, SLCO1B1, ATP5PD, INMT, DGUOK, GNB1, SLC5A2, TXN, PLCB3, QPRT, UCP2, HYAL3, GPAT2, CKMT2, HSD17B11, SACM1L, NDUFA2, RAP1A, ALOX12, PPT2, ALDH1A1, NUDT12, RPS9, G0S2, SHMT2, ACSBG1, ATP5F1B, ALDH3A2, FTCD, SEC24D, MTRR, PLAAT4, COQ7, CHIA, HSD17B13, PPP2R5D, HAS3, CCNC, MGAM, CH25H, DCN, FASN, SRD5A3, CGA, NDUFS5, PSMD2, BCAT1, LTA4H, KYAT1, D2HGDH, DTYMK, ENPP6, DMGDH, DECR2, AKR1C3, HACL1, PIK3R3, XYLT2, DHFR2, CHST14, CSNK2B, SARDH, PSMC2, PDHA1, ADCY9, SQOR, MLYCD, LARS1, AKR1C1, LDHC, CYP1A2, ARNT2, PSAT1, ACSL4, FABP2, ACOX3, NUP37, PPM1L, RPL32, APOF, UMPS, APOC3, ACOT11, ORMDL3, BCKDHB, MTAP, GNGT2, CPNE6, RPL27, MAN2C1, EPM2A, HPD, INPP5D, TCN2, NDUFB3, NDUFB11, KHK, DPEP2, EEF1E1, EEFSEC, MED25, MANBA, SLC44A5, ACADS, LPIN1, PAPSS1, GLUD2, GLRX, RPL30, RPS14, ESYT3, ACSL3, ADSL, CTH, GAMT, PNPLA8, NDUFAF1, INPP5F, PIK3CG, MCCC2, OSBPL3, NUDT7, TGS1, FDXR, RPL6, PLA2R1, PIK3CA, GGT1, HMGCS2, SLC27A2, CIDEA, SCD, COQ5, SIN3B, MOGAT3, PSMB3, DBI, CYB5A, PSAP, CHRM3, GYS2, UGT8, UST, RPL19, NDUFB1, PARP9, SREBF1, ENTPD2, PSMB7, ATP5PF, STARD7, SLC26A1, ARG2, GAA, RPL41, NAGS, ECSIT, MDH1, PSTK, ARG1, CEL, RORA, CACNA1D, RPS11, FITM2, RPS13, ARSB, SUMF2, IDUA, APOB, NUP50, NT5C1A, GCG, OGDH, FHL2, GNG13, NR1H4, LIPT1, UBIAD1, NDUFA10, COX4I1, SLC26A2, GNS, BBOX1, ACACB, ABCG8, GOT2, SLC2A1, ADCY2, CSPG4, RPL21, TPR, MMACHC, ACOT1, LIPI, GYS1, CTRC, SYNJ2, PTGES3, CTRB2, ETNK2, LDLR, LIPN, OSBPL7
Column: 12929_2024_999_MOESM2_ESM.xlsx-Sheet1-Gene_sets_for_seven_metabolic_super-pathways
Caption: 34 osteosarcoma samples from the GSE16091 cohort were obtained from the GEO database (https://www.ncbi.nlm.nih.gov/geo/) [**2**]  Additional file 2. Table S1. Gene sets for seven metabolic super-pathways

Genes (112): RPS24, IRF2BP2, EBPL, FLYWCH2, APOL2, STT3A, MICAL1, CASP1, MT1G, APOL1, EPHB6, LGMN, DACT1, EFNB1, PGAP6, ORMDL1, SYDE2, LCLAT1, NDUFB9, HAVCR2, MRTFA, ADH5, PCCB, HSF4, OS9, TULP3, FAM216A, LACTB, AXIN1, MRPS23, SNX2, PHKA1, DDO, PTS, TOX2, HYLS1, MOSPD3, UBA7, TCF7L1, PTCH2, PRRT2, CMTM1, RPL17, ACSL5, TWNK, FUCA1, SYNGAP1, MOCS2, LY96, CLIP2, RPS27L, CYB5R3, NPRL3, BMP8A, NR2F1, MAGEA3, CFH, RAB40C, CD320, MAFF, TMX4, MAP2K7, MT1H, CCDC97, DRAM1, DCUN1D5, INPPL1, ACAT1, CENPW, SAMD9, IRF2BPL, SLC38A5, VEGFA, SMKR1, DCHS1, SOCS1, BLVRA, ATP6V0E1, IER2, RPUSD4, CTNNBIP1, SLX4, IFI35, FYRD1, TYW2, MGRN1, BCAR1, TLR4, RAB11FIP3, ALDH7A1, ST3GAL2, TOMM5, IMMP2L, MS4A4A, MAP1S, REC8, ST3GAL4, VAMP8, TP53INP2, EI24, IER3IP1, RNF139, RPS3, C3AR1, FAM131C, RTP4, SDC3, AKIP1, MPP1, GPR158, NSF, CPM
Column: 12929_2024_999_MOESM4_ESM.xlsx-Sheet1-Sample
Caption: related to antigen presentation and cellular respiration as well as mitochondria-related cellular components (Fig. **4**)  Additional file 4. Table S3. The 114 representative prognosis-related MRGs were identified by Cox regression analysis

Paper: PMC10785352
